Paper: PMC11118424 (part 5 of 10)
Source: Rummagene, which extracts columns of genes from supplementary tables. Genes are given as human symbols even where the study used another organism, and not in the table's order.

Column: media-1.xlsx-Down_DAPs-Set-6
Genes (1449): A1BG AADAT AAK1 ABCA7 ABCB10 ABCC8 ABHD12 ABHD16A ABL2 ABR ACAD9 ACADS ACAP2 ACHE ACO2 ACOT13 ACOT7 ACP2 ACSL3 ACSL4 ACTN1 ACTN2 ACTN4 ACTR1B ACTR3B ADAM11 ADAM22 ADAM23 ADAP1 ADCK1 ADCY1 ADCY9 ADGRB1 ADSS1 ADSS2 AFAP1 AFG1L AFG3L2 AFTPH AGAP2 AGBL4 AGK AGPAT1 AHNAK2 AIFM1 AJM1 AKAP6 AKT3 ALKBH6 ALPL AMIGO1 AMN1 ANK3 ANKH ANKMY2 ANKRD13D ANKRD24 ANKRD28 ANKRD34A ANKRD36C ANKRD52 ANKS1B ANO3 ANXA6 AP1B1 AP1S1 AP1S2 AP2A1 AP2M1 AP3B2 AP3M2 AP3S1 APBA2 APBB3 APOA4 APOL2 APOO APOOL ARC ARF5 ARFGAP1 ARFGAP2 ARFGEF1 ARFGEF3 ARFIP2 ARHGAP20 ARHGAP26 ARHGAP44 ARHGDIA ARHGEF11 ARHGEF18 ARHGEF2 ARHGEF7 ARL5A ARL5B ARMC8 ARMCX3 ASAP1 ASAP2 ASNS ASPNAT ASTN2 ATAD3A ATG2B ATL1 ATL2 ATP13A1 ATP13A3 ATP1A1 ATP1A2 ATP1A3 ATP1B1 ATP1B2 ATP2B1 ATP2B2 ATP5F1A ATP5F1B ATP5F1C ATP5F1D ATP5F1E ATP5IF1 ATP5ME ATP5MG ATP5MJ ATP5MK ATP5PB ATP5PD ATP5PF ATP5PO ATP6V1C1 ATP6V1D ATP6V1E1 ATP6V1F ATP6V1G2 ATPAF1 AUH AZI2 BABAM1 BAG5 BAG6 BAIAP2 BCAP29 BCAP31 BCAT1 BCKDK BCL2L2 BDNF BECN1 BEGAIN BIRC2 BIRC6 BLTP3B BNIP3 BOLA3 BRAF BRINP1 BRSK1 BRSK2 BSCL2 BSG BTBD1 BTBD2 BZW2 C11orf68 C17orf100 C19orf47 C1QBP C1QL3 C2CD4C C6orf136 C6orf89 CA11 CA14 CA4 CA7 CABLES2 CABP1 CACNA1G CACNA2D1 CACNB3 CACNG3 CACNG8 CADM2 CADM3 CADPS CADPS2 CALCOCO1 CALM2 CALU CAMK1D CAMK4 CAMKK1 CAMKK2 CANT1 CAP2 CASTOR2 CBLN4 CCDC127 CCDC136 CCDC92 CD47 CDC34 CDC42BPA CDH10 CDH12 CDH13 CDH18 CDH22 CDH6 CDH7 CDH8 CDIP1 CDIPT CDK17 CDK20 CDK5 CDK5R2 CEBPZOS CELF2 CELF3 CEND1 CEP170B CFAP36 CHCHD2 CHCHD3 CHCHD4 CHCHD6 CHD1 CHL1 CHMP4B CHP1 CIAPIN1 CISD1 CKAP4 CKMT1A CLDND1 CLEC2L CLINT1 CLIP3 CLPTM1 CLUH CMC2 CNKSR3 CNNM1 CNTN1 CNTN2 CNTNAP2 COA1 COA3 COA7 COG6 COG8 COL9A3 COPS7A COQ3 COQ6 COQ9 CORO1A CORO2A CORO6 CORO7 COX14 COX16 COX18 COX19 COX4I1 COX5A COX5B COX6A1 COX6B1 COX7A1 COX7A2 COX7A2L COX7B COX7C COXFA4 CPD CPEB2 CPEB4 CPLX1 CPNE5 CPNE9 CRACDL CRAT CREG2 CRELD1 CRELD2 CRH CRYM CS CSDE1 CSMD1 CSMD2 CSMD3 CSNK1G1 CSNK1G3 CSNK2A1 CTDNEP1 CTTNBP2 CTTNBP2NL CYB5R1 CYB5R4 CYC1 CYCS CYP4X1 CYP51A1 CYRIB CYSTM1 CYTH2 DAGLA DAP3 DBT DCLK1 DCTN4 DCTPP1 DDHD1 DDI2 DDN DENND6B DENR DGCR6 DGKH DGKI DGKQ DGKZ DHCR7 DHPS DHRS11 DHRS7B DIABLO DIRAS1 DIS3L2 DLAT DLD DLG1 DLG3 DLG4 DLGAP1 DLGAP2 DLGAP3 DLST DMAC2 DMXL2 DNAH9 DNAJA3 DNAJB11 DNAJB14 DNAJB4 DNAJC10 DNAJC11 DNAJC19 DNAJC3 DNAJC5 DNAL4 DNM1 DNM1L DNM3 DOCK3 DPH1 DPM1 DPM3 DPP6 DPP8 DPP9 DPY19L1 DPYSL4 DUSP3 DYNC1I1 DYNC1LI1 ECM1 EDC3 EEA1 EEF1B2 EEF1E1 EFNA3 EFR3B EHD3 EIF4E2 EIF4G3 EIF5A2 ELAVL2 ELAVL4 ELMOD1 ELMOD2 ELOVL4 ELP3 EMB EML6 ENC1 ENPP4 EPB41L3 EPHB6 EPHX4 ERGIC2 ERLEC1 ERP29 ESYT1 ETNK1 EVI5L EVL EXOC1 EXOC6 EXOG EXTL2 F8A1 FADS1 FADS2 FAM131B FAM162A FAM219A FAM221A FAM3C FARSA FARSB FASTKD2 FASTKD4 FASTKD5 FBXL16 FBXL18 FBXO41 FECH FGF12 FGF14 FH FHL2 FIS1 FKBP15 FLAD1 FLII FMN2 FOXRED1 FRMD4A FRS3 FSD1 FUCA1 FUNDC1 FUNDC2 FXN FXYD6 FXYD7 G3BP2 GAB2 GABBR1 GABBR2 GABRA1 GABRB1 GABRB2 GABRB3 GABRG2 GALC GALNS GALNT17 GAP43 GAS7 GBA1 GCA GCC2 GDAP1 GFM1 GFM2 GFOD1 GFUS GGA1 GGA3 GGCT GGT5 GGT7 GHITM GIT2 GJB6 GK GLCCI1 GLCE GLS GLS2 GMPS GNAL GNB5 GNL1 GOLGA7B GOPC GOT1 GPAA1 GPCPD1 GPM6B GPR158 GRB10 GRIA2 GRIA3 GRID1 GRIN1 GRIPAP1 GRM8 GSK3A GSTA4 GTPBP10 GUK1 HACL1 HAPLN4 HCCS HCN1 HCN2 HDAC9 HDLBP HECW1 HERC1 HEXA HGS HID1 HK1 HMGCS1 HMOX2 HOMER1 HOOK3 HRAS HS6ST3 HSPA12A HSPA13 HSPA4L HYOU1 IAH1 IARS1 IARS2 ICA1 IDH3A IDH3B IDH3G IDI1 IER3IP1 IGBP1 IGFBP4 IGLON5 IGSF8 IGSF9B IL1RAP IMMT INA INF2 INPP5A INPP5J IQSEC2 IQSEC3 IREB2 IRGQ ISCU ITCH ITFG1 ITM2A ITSN2 JAKMIP1 JAKMIP3 JMY JOSD1 JUND KALRN KATNAL1 KATNB1 KAZN KBTBD2 KBTBD3 KCNA1 KCNA2 KCNAB1 KCNB1 KCNB2 KCND1 KCNH1 KCNJ11 KCNJ4 KCNK1 KCNK10 KCNMA1 KCNQ2 KCNQ5 KCNT1 KCNT2 KCTD3 KGD4 KHDC1 KIAA0319L KIAA1549 KIAA1549L KIF1A KIF21A KIF5A KIF5C KIFC2 KLC1 KLC2 KLF16 KLHL22 KLHL3 KLHL9 KRAS L2HGDH LAMP5 LARP1 LARP1B LARP6 LARS1 LARS2 LCLAT1 LDHA LETM1 LGI2 LHFPL4 LIAS LIMK1 LINGO1 LINGO2 LMO4 LMTK1 LMTK2 LONRF2 LPCAT4 LPGAT1 LRFN1 LRFN4 LRFN5 LRIF1 LRPPRC LRRC4 LRRC4B LRRC57 LRRC59 LRRC73 LRRC75A LRRC8B LRRFIP1 LRTM2 LSM12 LURAP1 LYPLA1 LYRM2 LYRM4 LZTS1 MAGEE1 MAN2B1 MAP1B MAP1LC3A MAP1LC3B2 MAP2K4 MAP3K10 MAP3K9 MAP4K3 MAP7D1 MAP7D2 MAPDA MAPK8 MAPK9 MAPKAPK5 MAPRE2 MAPRE3 MARK1 MARK2 MARS2 MAST3 MCAT MCOLN1 MCTP1 MCU MDGA2 MDH2 MEAK7 METTL17 METTL9 MFF MFN2 MGLL MGST3 MICU1 MICU3 MIMS1 MKKS MKLN1 MLF1 MLIP MPC1 MPC2 MPPED2 MPV17 MRPL1 MRPL11 MRPL12 MRPL14 MRPL15 MRPL16 MRPL17 MRPL19 MRPL2 MRPL21 MRPL22 MRPL24 MRPL27 MRPL28 MRPL3 MRPL30 MRPL32 MRPL35 MRPL37 MRPL38 MRPL39 MRPL40 MRPL41 MRPL42 MRPL43 MRPL44 MRPL45 MRPL46 MRPL47 MRPL48 MRPL49 MRPL57 MRPL9 MRPS10 MRPS11 MRPS15 MRPS16 MRPS17 MRPS18A MRPS18B MRPS2 MRPS21 MRPS22 MRPS23 MRPS24 MRPS25 MRPS26 MRPS27 MRPS28 MRPS30 MRPS34 MRPS35 MRPS5 MRPS7 MRPS9 MSL1 MSMO1 MT-CO1 MT-CO2 MT-CYB MT-ND1 MT-ND2 MT-ND4 MT-ND5 MT-ND6 MTCL1 MTHFD1L MTMR6 MTMR7 MTMR9 MTRES1 MTX1 MTX2 MTX3 MYDGF MYO5A MYPOP NAPG NARS1 NBEA NBL1 NCALD NCBP2AS2 NCLN NCS1 NDUFA1 NDUFA10 NDUFA11 NDUFA12 NDUFA13 NDUFA2 NDUFA3 NDUFA5 NDUFA6 NDUFA7 NDUFA8 NDUFA9 NDUFAB1 NDUFAF2 NDUFAF3 NDUFAF4 NDUFAF5 NDUFAF7 NDUFB1 NDUFB10 NDUFB11 NDUFB2 NDUFB3 NDUFB4 NDUFB5 NDUFB6 NDUFB7 NDUFB8 NDUFB9 NDUFC1 NDUFC2 NDUFS1 NDUFS2 NDUFS3 NDUFS4 NDUFS5 NDUFS6 NDUFS7 NDUFS8 NDUFV1 NDUFV2 NDUFV3 NECAB1 NECAB3 NEDD4L NEDD9 NENF NEURL1 NF1 NFASC NFS1 NFU1 NGEF NIPSNAP1 NLK NMNAT2 NNT NOC4L NOMO1 NOMO2 NOVA1 NPTX2 NRAS NRBF2 NRBP1 NRIP3 NRN1 NRSN2 NT5C3A NT5C3B NT5M NTM NTMT1 NTNG1 NUBPL NUCB1 NUDT14 NUDT9 NWD2 OAT OCIAD1 OCIAD2 OGDH OGDHL OGFR OLFM1 OLFM2 OLFM3 OPA1 OPA3 OPCML OPTN OSBP2 OSBPL10 OSBPL3 OSBPL6 OSGEP OTUB1 OTUD7A OXA1L P2RY12 P4HB PACSIN1 PAK1 PALM2AKAP2 PANK1 PANX2 PCDHA6 PCDHAC2 PCM1 PCP4 PCSK1 PCYOX1L PDCD10 PDCD6IP PDE4A PDE4D PDF PDHA1 PDHB PDHX PDK3 PDP1 PDZD2 PDZD4 PEX19 PEX5L PFDN1 PFDN4 PFDN6 PFKFB3 PFKP PGAM5 PGAP1 PGBD5 PHACTR1 PHB2 PICALM PICK1 PIGB PIGBOS1 PIGK PIGS PIGT PIGU PIK3C3 PIK3R4 PIN1 PIP4K2B PIP4K2C PIP5K1C PISD PITPNM3 PLA2G6 PLCB1 PLCL1 PLCL2 PLEKHA3 PLS1 PLS3 PLXNA1 PLXNA4 PMM1 PMM2 PMP2 PMPCA PMPCB PNKD POGLUT1 POLDIP2 POLR3E POLRMT POMK PPEF1 PPFIA3 PPID PPIH PPIP5K1 PPIP5K2 PPM1B PPM1E PPM1H PPME1 PPP1CA PPP1R12B PPP1R14C PPP1R37 PPP1R3F PPP1R7 PPP1R9B PPP2CA PPP2R2A PPP2R2C PPP2R5B PPP2R5E PPP3R1 PPP6R2 PRAG1 PRDM2 PRDX3 PREP PRICKLE1 PRKAB1 PRKCD PRKG2 PRMT8 PRPF19 PRRT2 PRUNE2 PRXL2A PSME3 PSME4 PSMG4 PTCD3 PTGES2 PTGR3 PTK2B PTPDC1 PTPMT1 PTPN1 PTPN5 PTPRD PTPRF PTPRS PURA PURG PUS1 PVR PYCR1 PYCR2 R3HCC1L R3HDM2 RAB10 RAB15 RAB18 RAB3GAP1 RAB3GAP2 RAB7A RALA RALB RAMAC RANBP6 RAP2C RAPGEF1 RAPH1 RARS1 RASA2 RASAL2 RASGRF1 RBFOX1 RBFOX3 RCAN2 RDH14 REEP2 RELCH RELL2 RELT RER1 RETREG1 RETREG2 RETREG3 RFK RFTN1 RGMB RGS12 RGS4 RGS7 RGS7BP RHBDD2 RHBDL3 RHEB RHOF RINT1 RIPOR1 RIT2 RNF157 RNF170 RNF181 RNF214 RNFT2 ROCK2 ROMO1 RPH3A RPL10 RPL13 RPL13A RPL18 RPL18A RPL21 RPL23 RPL23A RPL24 RPL26 RPL28 RPL3 RPL31 RPL32 RPL34 RPL35 RPL36A RPL36AL RPL37A RPL38 RPL4 RPL8 RPLP1 RPS15 RPS15A RPS2 RPS23 RPS24 RPS27 RPS3 RPS3A RPS4X RPS5 RPS6 RPS6KB1 RPS6KC1 RPS7 RPS8 RPS9 RPSA RPTOR RRM1 RTN3 RTN4 RTN4RL1 RTN4RL2 RUFY3 RYR2 SAMM50 SAR1A SARS2 SATB2 SCAI SCARB1 SCCPDH SCN1B SCN2A SCN2B SCN3A SCN3B SCN8A SCO1 SCO2 SCYL1 SDF2 SDHA SDHAF1 SDHAF2 SDHAF4 SDHB SDHC SDHD SDK2 SDR39U1 SEC11C SEC22A SEC24A SEC61A2 SEL1L SEPHS2 SERAC1 SERPINE2 SERPINF1 SESTD1 SEZ6 SEZ6L SEZ6L2 SFXN1 SFXN3 SFXN4 SGTB SH3D19 SH3RF1 SHANK2 SHD SHISA6 SHISA7 SIAE SIK3 SIL1 SIPA1L2 SIRPA SIRPB1 SLC12A2 SLC12A6 SLC13A5 SLC16A14 SLC16A3 SLC16A7 SLC20A1 SLC22A23 SLC24A2 SLC25A10 SLC25A11 SLC25A12 SLC25A13 SLC25A14 SLC25A16 SLC25A19 SLC25A22 SLC25A23 SLC25A25 SLC25A26 SLC25A27 SLC25A3 SLC25A32 SLC25A36 SLC25A4 SLC25A40 SLC25A42 SLC25A44 SLC25A5 SLC25A51 SLC25A52 SLC27A4 SLC2A11 SLC2A3 SLC35A4 SLC35F6 SLC38A7 SLC3A2 SLC43A2 SLC45A1 SLC4A10 SLC4A8 SLC66A2 SLC67A1 SLC7A5 SLC7A8 SLC8A1 SLC8A3 SLC9A1 SLCO2A1 SLIRP SLK SMAP1 SMAP2 SMPD3 SMYD2 SNAP25 SNAP91 SNCG SNF8 SNRK SNUPN SNX10 SNX13 SNX16 SNX19 SNX30 SNX32 SORCS1 SORCS3 SOWAHB SP7 SPARCL1 SPCS1 SPCS2 SPG7 SPHKAP SPRED3 SPRY4 SPTBN4 SRCIN1 SRPK2 SRRM4 SSH2 SSR3 SSR4 SSX2IP ST13 STAC2 STARD3NL STAT4 STAT6 STEAP2 STK24 STMN3 STOML2 STRAP STRIP1 STRIP2 STRN4 STS STT3B STX17 STX1A STX1B STXBP1 STXBP5L SUCLA2 SUCLG1 SUMF2 SURF4 SYNDIG1 SYNGAP1 SYNJ1 SYNPO SYT1 SYT12 SYT7 SYVN1 TACC2 TAGLN3 TAMALIN TAMM41 TANC2 TAOK1 TAOK2 TARS2 TBC1D10B TBC1D13 TBC1D19 TBC1D8 TBK1 TCP11L1 TDRKH TECPR1 TESC TF TFAM TFB1M TFB2M TFG TFRC TIMM10B TIMM13 TIMM17B TIMM21 TIMM22 TIMM44 TIMM8A TIMM8B TIMM9 TM6SF1 TM7SF2 TM9SF2 TMEM109 TMEM11 TMEM121B TMEM126A TMEM132D TMEM141 TMEM143 TMEM151A TMEM160 TMEM163 TMEM169 TMEM177 TMEM186 TMEM192 TMEM214 TMEM223 TMEM259 TMEM33 TMEM38A TMEM63B TMEM65 TMEM70 TMEM97 TMF1 TMLHE TMPPE TMX3 TMX4 TNFRSF21 TOM1L2 TOMM20 TOMM22 TOMM40 TOMM40L TOMM5 TOR1A TP53I11 TPBG TPBGL TPGS2 TPH2 TPP2 TPT1 TRAF2 TRAPPC1 TRAPPC11 TRAPPC2L TRAPPC3 TRAPPC6B TRHDE TRIM36 TRIM67 TRIM9 TRMT10C TRUB1 TSC22D2 TTBK1 TTBK2 TTC19 TTC5 TTC9B TTL TTYH3 TUBA4A TUBB4A TUBB6 TUFM TUSC2 TUSC3 TWF2 TXNDC9 UAP1 UBAC1 UBASH3B UBE2D1 UBE2Q1 UBE2V2 UBE3A UBE4B UBL4A UBL7 UBLCP1 UBQLN1 UBR3 UBXN2B UBXN6 UCHL5 UGGT1 ULK1 UQCC2 UQCC6 UQCRB UQCRC1 UQCRC2 UQCRFS1 UQCRQ USO1 USP10 USP11 USP15 USP25 USP27X USP7 UVRAG VBP1 VCPKMT VDAC1 VDAC2 VDAC3 VGF VPS25 VPS36 VPS37A VPS37C VSNL1 VSTM2L VWA7 WARS1 WBP2 WDR13 WDR45 WDR7 WNK2 WSB2 WWP1 YARS1 YARS2 YIF1B YME1L1 YOD1 YRDC YTHDF2 YTHDF3 YWHAZ ZCCHC2 ZDHHC6 ZFAND1 ZFAND5 ZNF574 ZNRF1 ZPR1 ZW10 ZYX

Column: media-1.xlsx-Down_DAPs-Set-7
Genes (970): AADAT ABAT ABCB8 ABHD12 ABHD16A ABR ABRACL ACAD9 ACBD6 ACLY ACO2 ACOT7 ACOX1 ACOX3 ACP1 ACP2 ACTN1 ACTN2 ACTR3B ADAM11 ADAP1 ADCK1 ADCK5 ADCY1 ADGRL1 ADGRL2 ADORA1 ADRM1 AFG3L2 AGK AGL AGPAT1 AHCYL1 AK5 ALDH5A1 ALG1 ALPL AMFR ANGEL2 ANKRD52 AP1B1 AP1G1 AP1M1 AP1S1 AP2A1 AP2B1 AP2M1 AP3B2 AP3M2 APBB1 APLP2 APOO APOOL ARC ARFGEF1 ARFGEF3 ARHGAP26 ARHGAP35 ARHGAP44 ARHGDIA ARHGEF2 ARHGEF7 ARL6IP1 ARL6IP5 ARMC10 ARMC6 ARPC3 ARPC4 ARPP19 ASAP1 ASAP2 ASIC1 ASNS ASTN1 ATG101 ATG5 ATL1 ATL2 ATP1A1 ATP1A3 ATP1B1 ATP1B2 ATP2C1 ATP5PD ATP5PF ATP6AP1 ATP6V0A1 ATP6V1A ATP6V1B2 ATP6V1G2 ATP6V1H AVL9 BAIAP2 BASP1 BCAT1 BCKDHA BCKDK BET1L BIN1 BIN2 BRINP1 BRINP2 BRSK1 BSN C11orf68 C1QL3 C2CD2L CA10 CA5B CABP1 CACNA1E CACNG3 CADM1 CADM2 CADM3 CADPS CALCOCO1 CALM2 CAMK2D CAMK4 CAMKK2 CAND2 CAP2 CAPRIN1 CARM1 CASTOR1 CCDC85A CCDC91 CCKBR CCNY CD200 CD81 CDC42BPB CDH10 CDH8 CDH9 CDK14 CELF2 CELF5 CELF6 CEND1 CEP290 CHD5 CHL1 CHML CIRBP CKAP4 CKM CKMT2 CLGN CLIP3 CLPTM1 CLTC CMC1 CNIH4 CNTN1 CNTN3 COG3 COPS3 CORO1A CORO6 COX14 COX4I1 COXFA4 CPD CPNE4 CPNE7 CPT2 CRAT CRELD1 CRELD2 CSMD1 CSNK1G3 CSNK2A1 CSNK2B CTNNA2 CUL2 CUL3 CX3CR1 CXADR CYB5R1 CYFIP2 CYP46A1 CYP4X1 CYP51A1 CYRIA CYTH2 DAGLA DAP3 DBT DCAKD DDX25 DDX28 DDX3Y DDX5 DDX6 DGKB DGKD DGKH DGKQ DGKZ DHRS11 DHRS7B DIABLO DIRAS1 DLG1 DLG3 DLG4 DLGAP1 DLGAP3 DMWD DMXL2 DNAJB11 DNAJB4 DNAJC10 DNAJC11 DNAJC19 DNAJC5 DNAL4 DNASE1L1 DNM1 DNM3 DOCK3 DOCK4 DPP10 DPP6 DTX3 DYNLL2 ECHS1 ECSIT EDEM3 EEA1 EEF1B2 EFNA3 EFNB2 EFR3B EHD3 EIF3K EIF4E2 EIF5A ELMOD1 ELMOD2 EMC3 ENO2 ENPP5 ENTPD3 EOLA1 EPB41L3 EPHA4 EPHB2 EPM2AIP1 ERAL1 ERC2 ERGIC3 ERI3 ERLEC1 ERO1A ERP29 ESYT2 EVI5L EVL EXOC1 EXOC6 EXOC7 EXOC8 EXOG FAHD1 FAM120B FAM162A FAM163B FAM81A FARSA FASTKD4 FASTKD5 FBXL16 FBXL2 FBXO41 FGF12 FKBP9 FLCN FLOT2 FLRT2 FOXRED1 FRRS1L FSD1 G3BP2 GABBR1 GABBR2 GABRA5 GABRB1 GABRB3 GABRG1 GAD2 GANAB GAP43 GARNL3 GAS7 GCDH GDAP1 GDAP1L1 GDI1 GDPD1 GFRA2 GFUS GGCT GGT7 GHITM GK GLDC GLRX5 GLS GLS2 GLT8D1 GLUL GNAI1 GNAI3 GNAL GNAO1 GNAZ GNB1 GNB2 GNB5 GNG3 GNG4 GNG7 GNL1 GOLGA7B GPC1 GPM6A GRAMD4 GRB10 GRIA1 GRIA2 GRIA3 GRIA4 GRID2 GRIN1 GRIPAP1 GRM2 GRM3 GRM8 GSK3B GSS GTPBP10 HAGH HDAC3 HDHD3 HEATR6 HID1 HMGCS1 HMOX2 HOMER1 HOOK3 HPCA HPCAL1 HSD17B12 HSPA13 HSPA8 HYOU1 IAH1 IARS2 IBA57 ICA1L IDH2 IDI1 IGSF21 IL1RAPL1 IMMT INPP5A INPP5J IPO5 IPO7 IQSEC3 IRF2BP1 IRGQ ISLR ITFG1 ITPA ITPKA ITPR1 JAGN1 JAKMIP1 KATNAL1 KCNAB1 KCNH1 KCNIP3 KCNIP4 KCNJ4 KCNMA1 KCNQ2 KCTD6 KEL KHDRBS1 KIAA0513 KIAA1549L KIF21A KIF3A KIF3B KIF3C KIF5A KIF5C KIFAP3 KIRREL3 KLC1 KLHDC9 KLHL22 KLHL26 KLHL3 KLHL42 KLHL9 KYAT1 L1CAM LANCL2 LARS1 LCLAT1 LDHA LETMD1 LHFPL4 LINGO1 LINGO2 LMCD1 LMF2 LONP1 LPCAT1 LPCAT4 LRPAP1 LRPPRC LRRC40 LRRC4B LRRC57 LRRC73 LRRC75A LRRC8B LRRTM3 LRSAM1 LRTM2 LSAMP LSM12 LY6H LYNX1 LYRM9 LZTFL1 LZTS1 M6PR MAGED1 MAGEE1 MAGI3 MAPK11 MAPK8 MAPK8IP2 MAPRE3 MARK1 MARK4 MAST3 MBOAT7 MCAT MDH2 ME2 ME3 MEAK7 MEST MFN2 MIMS1 MOXD1 MPV17 MROH1 MRPL13 MRPL16 MRPL19 MRPL2 MRPL41 MRPL46 MRPL48 MRPL9 MRPS14 MRPS17 MRPS21 MRPS25 MRPS27 MRPS30 MRPS35 MRPS5 MRPS7 MRPS9 MTCH1 MTCH2 MTMR6 MTMR7 MTMR9 MTX1 MTX2 MTX3 MYO5A NAA38 NAPA NAPG NARS1 NBEA NCALD NCAM1 NCAN NCEH1 NCKAP1 NCLN NCS1 NDRG2 NDUFA10 NDUFA11 NDUFA12 NDUFA13 NDUFA2 NDUFA3 NDUFA5 NDUFA7 NDUFA8 NDUFA9 NDUFAB1 NDUFAF1 NDUFB10 NDUFB11 NDUFB3 NDUFB4 NDUFB5 NDUFB7 NDUFB8 NDUFC1 NDUFS1 NDUFS2 NDUFS4 NDUFS5 NDUFS7 NDUFV1 NDUFV2 NECAB1 NECAB2 NEDD4L NEGR1 NEURL1 NF1 NFS1 NGEF NIPSNAP1 NIPSNAP2 NIPSNAP3A NIT1 NIT2 NLGN3 NLGN4Y NLN NOA1 NOS1 NPTX2 NPTXR NRBP1 NRCAM NRN1 NRXN1 NRXN3 NT5C3A NT5DC3 NTM NTNG1 NTRK2 NUAK1 NUBPL NUCB1 NUDT14 NUDT4 NUDT9 NUMBL NYAP1 OAT OBI1 OCIAD2 OGDHL OGT OLFM1 OLFM2 OLFM3 OPA3 OPCML OSBPL10 OSBPL8 OSGEP OSTF1 OTUB1 OXCT1 P2RY12 PACSIN1 PAFAH1B1 PALM PANX2 PARN PARS2 PCBP1 PCLO PCMT1 PCSK1 PCYOX1L PDCD6 PDE4A PDE4B PDE4D PDE6D PDF PDK1 PDK2 PDK3 PDP1 PDXP PEF1 PEX5 PFDN2 PGAP1 PGBD5 PGM2L1 PGRMC1 PHACTR1 PHAF1 PHYHIP PHYHIPL PI4KA PIGK PIGN PIN1 PIP5K1C PISD PITPNM2 PKM PLA2G6 PLAA PLCB1 PLCL2 PLS3 PLXNA1 PLXNC1 PMM1 PNCK POLB POLR2C POMGNT2 PPEF1 PPFIA2 PPFIA3 PPID PPIP5K1 PPM1A PPM1E PPME1 PPP1R7 PPP2CA PPP2CB PPP2R5B PPP2R5C PPP3CA PPP3CB PPP3CC PPP4C PPP6C PRKAA2 PRKAB1 PRKCD PRKCE PRKCG PRKN PRMT1 PRMT8 PRPF19 PRPS1 PRPSAP1 PRXL2A PRXL2B PSD PSD3 PSMD13 PSMD7 PSMG4 PTCD3 PTGES2 PTK2B PTP4A3 PTPMT1 PTPN5 PTPN9 PTPRJ PTPRN PTPRO PTPRR PTPRS PVR PYCR1 R3HDM2 RAB14 RAB18 RAB35 RAB36 RAB3A RAB3B RAB3GAP2 RAB5B RAB5C RAB7A RABEP1 RABGAP1 RABGAP1L RABGEF1 RAC1 RALA RAP2A RAP2C RAPH1 RASA2 RASAL1 RASAL2 RASGRF1 RBFOX1 RBX1 RCN2 RDH11 RDH13 RELCH RETREG3 RGS17 RGS7 RGS7BP RHBDD2 RHOA RHOF RIPK2 RIT2 RMND1 RNF146 RNF170 RNF7 ROBO2 ROCK2 ROGDI RPH3A RPL12 RPL14 RPS8 RPS9 RRM1 RTN1 RTN4 RTN4R RUFY3 RUSF1 SACM1L SAMD14 SAMM50 SATB2 SCAI SCAMP5 SCCPDH SCFD1 SCN2A SDHA SDHAF1 SDHB SDHC SDR39U1 SEC11C SEC24D SEC62 SEL1L SEMA4D SENP3 SERPINE2 SESTD1 SFXN1 SGK2 SGTB SH2D5 SH3GL1 SH3GL2 SH3GL3 SH3GLB1 SHANK2 SHC3 SIDT1 SIK3 SLC12A5 SLC13A5 SLC22A23 SLC25A22 SLC25A23 SLC25A27 SLC25A3 SLC25A40 SLC25A42 SLC25A44 SLC25A5 SLC2A3 SLC30A3 SLC30A9 SLC39A10 SLC3A2 SLC4A10 SLC4A8 SLC6A17 SLC8A3 SLCO1C1 SLIRP SLK SNAP25 SNUPN SNX13 SNX32 SNX4 SORCS2 SOWAHB SPATA20 SPCS1 SPCS2 SPIN1 SPRED1 SPRED2 SPRED3 SPTAN1 SPTBN1 SRGAP2 SRM SRPK2 SSBP1 SSR3 SST STAT1 STAT4 STAT6 STEAP2 STK32C STOML2 STRAP STRIP1 STRN STX1A STX1B STX7 STXBP1 STXBP5 STXBP5L SUB1 SUCLG1 SULT4A1 SUMF2 SURF4 SV2B SYNE1 SYNGAP1 SYNGR1 SYNJ1 SYT12 SYT7 TAGLN3 TAMALIN TAMM41 TARS2 TAX1BP1 TBC1D10B TBC1D22A TBCK TCP11L1 TECPR1 TESPA1 TFB1M TFCP2 TGFBRAP1 THNSL1 THOP1 THY1 TIMM10 TIMM10B TIMM13 TIMM17A TIMM50 TLE5 TLN2 TM7SF2 TMCO1 TMED4 TMEM126A TMEM178B TMEM222 TMEM65 TMX4 TNFSF12 TNPO2 TNPO3 TNR TOLLIP TOMM40 TOMM5 TOR1A TPBG TRAPPC11 TRAPPC13 TRAPPC4 TRIM27 TRIM3 TRIM32 TRIM36 TRIM9 TRMT10C TRUB1 TSC1 TSC2 TSFM TSNAX TSPAN13 TSPAN7 TSR2 TTC19 TTC7B TTC9B TTL TTYH1 TTYH3 TUBA4A TUBB2A TUBG2 TUBGCP6 TUSC3 TXN UBE2Z UBLCP1 UBP1 UBXN6 UCHL1 UCHL5 UGGT1 UNC13A UNC5D UQCRC1 UQCRC2 USP11 USP14 VBP1 VDAC1 VGF VPS13A VPS28 VPS33B VPS37B VPS50 VPS52 VTI1A VWA8 VWC2 WBP2 WDFY3 WDR13 WDR17 WDR37 WNK2 WSB2 WWP2 XPO6 YDJC YJEFN3 YKT6 YME1L1 YWHAB YWHAH YWHAQ YWHAZ ZCCHC3 ZFTRAF1 ZFYVE1 ZW10

Column: media-1.xlsx-Up_DAPs-Set-1
Genes (1332): A4GALT AAMP ABCA3 ABCB7 ABCC5 ABHD14A ABHD14A-ACY1 ABHD14B ABRAXAS1 ACAA2 ACADL ACOX2 ACP6 ACSF2 ACTR3 ACVR1B ACVRL1 ACY1 ADAM28 ADAMTS1 ADAMTS2 ADAP2 ADD3 ADGRG1 ADGRV1 ADH5 ADPGK ADPRH ADRA2A ADRB2 ADSL AEBP1 AFAP1L1 AGFG2 AGGF1 AGRN AHI1 AIFM2 AK1 AK6 AKAIN1 AKAP8L AKNA AKR1B1 AKR1C1 ALDH1L1 ALDH1L2 ALDH4A1 ALDH6A1 ALK ALYREF AMACR AMBRA1 AMD1 AMPD2 AMT ANK1 ANKRD10 ANKRD11 ANKRD45 ANKRD65 ANKZF1 ANO6 ANOS1 ANTXR2 ANXA1 ANXA11 ANXA2 AOX1 AP1G2 APAF1 APCS APOBEC3C APOBEC3F APOBR APOE ARF6 ARG2 ARHGAP15 ARHGAP27 ARHGAP29 ARHGAP31 ARHGAP9 ARHGEF10L ARHGEF25 ARHGEF26 ARHGEF3 ARHGEF5 ARID1B ARL11 ARMC7 ARMCX1 ARRB1 ARSK AS3MT ASB3 ASB6 ASH1L ASNSD1 ASPH ASRGL1 ATF2 ATG9A ATP11C ATP1B3 ATP8B2 ATPAF2 ATRAID AZGP1 B3GALT1 B3GAT3 B4GALT1 B4GALT2 B4GALT3 BAG3 BBOX1 BBS5 BBS7 BCCIP BCL2 BCO1 BCO2 BDH2 BLOC1S1 BLOC1S4 BLTP1 BLVRA BLVRB BMAL1 BMP3 BMPER BMPR1A BMPR1B BOP1 BRD2 BTBD7 C15orf40 C19orf38 C1QA C1QB C1R C1S C2 C3 C3AR1 C4A C4B C4BPA C4BPB C4orf36 C5 C6 C6orf47 C8A C8B C8G C9 CA12 CA13 CA3 CA8 CACHD1 CALR CAPG CAPN2 CAPS CARD8 CARMIL1 CASD1 CASP2 CASP4 CASP8 CBFA2T3 CBS CC2D1A CCDC102A CCDC126 CCDC152 CCDC159 CCDC181 CCDC22 CCDC28B CCDC3 CCDC59 CCDC6 CCDC69 CCDC85B CCDC93 CCK CCN2 CCR1 CD109 CD14 CD163 CD180 CD209 CD33 CD34 CD36 CD40 CD46 CD58 CD84 CD86 CDADC1 CDC14A CDC42EP3 CDK12 CDK2 CDKAL1 CDR2 CEACAM1 CEBPD CEBPG CEMIP CEMIP2 CEP112 CEP128 CEP135 CEP19 CEP250 CEP63 CEP89 CERS1 CFAP210 CFAP418 CFAP52 CFAP74 CFAP99 CFH CFHR1 CFHR2 CFHR5 CHGA CHKB CHLSN CHM CHRDL1 CHRM2 CHST11 CHST12 CHST6 CIAO2A CISD2 CLBA1 CLCN3 CLCN4 CLCN5 CLCN6 CLCN7 CLCNKB CLEC11A CLIC1 CLIC2 CLNS1A CLOCK CLPP CLU CMBL CMC4 CNGA3 COL15A1 COL19A1 COL25A1 COL4A1 COL4A2 COL4A3 COL4A4 COLGALT1 COMMD5 COMMD7 COMMD9 COPB2 COPRS COXFA4L3 CP CPN1 CPN2 CPS1 CPXM2 CRABP1 CRABP2 CRACR2A CREBL2 CREBZF CRIM1 CRIP1 CRP CRYBB1 CRYGS CSNK1A1 CSNK1D CSNK1E CSTA CSTB CTHRC1 CTNNAL1 CTSA CTSC CTSG CTSS CTSZ CWC27 CXCL14 CXCL16 CYB5B CYB5D1 CYB5R3 CYP20A1 CYP2J2 CYP2S1 CYP4F11 CYP4F12 CYS1 DAB2 DAG1 DAGLB DARS1 DBI DCAF13 DCN DDOST DDR2 DDX17 DDX52 DERL1 DERL2 DFFB DGCR2 DGKG DHRS13 DHRS3 DIDO1 DKK2 DMAP1 DMGDH DNAAF2 DNAJC12 DNAJC2 DNASE2 DNTTIP2 DOCK6 DOK1 DOLK DPY19L2 DPY19L3 DPYD DRC4 DRD1 DRG1 DUSP11 DUSP12 DUSP9 DXO DYNC2I1 DYNC2I2 DYNLT2B DZIP1 EBP ECE1 ECHDC2 ECI1 ECM2 EDNRB EEF1D EEF2K EEFSEC EEPD1 EFCAB7 EFNA4 EFR3A EGFR EHBP1L1 EHHADH EIF1AD EIF2B2 EIF2B4 EIF2B5 EIF3C EIF3H EIF3I EIF3L EIF4A1 ELK1 EMC1 EMC2 EMC4 EMC7 EMC9 EMILIN1 EMP3 EMX1 EMX2 ENKD1 ENO1 ENPP1 ENTPD2 EPB41 EPB41L5 EPHA2 EPHB4 EPHX1 EPS8 ERBIN ERCC2 ERCC3 ERCC6 ERCC8 ERG28 ERICH1 ESAM ESD ESS2 ETHE1 EVA1C EXD2 F10 F11 F11R F13A1 F2 F3 F9 FABP6 FABP7 FADD FAH FAM110C FAM13A FAM151B FAM199X FAM229B FAM89A FARP1 FAT1 FAXC FBL FBP1 FBXO10 FBXO11 FBXO2 FBXO21 FBXO30 FBXO6 FCGR1A FCGR2A FCN1 FERMT3 FGD4 FGFBP3 FGGY FGL1 FGL2 FHOD1 FILIP1 FJX1 FLNA FLT1 FLVCR1 FMO5 FOLR2 FOXG1 FRMD3 FRMPD1 FRZB FSTL1 FUOM FZD7 G6PC3 GAL GAL3ST4 GALE GALM GALNT1 GAR1 GAREM2 GC GCHFR GCSH GDF10 GET3 GFRA1 GID4 GID8 GIMAP1-GIMAP5 GLA GLB1 GLIPR1 GLO1 GLRA1 GMFG GMIP GMPPB GOLGA8N GOLGA8R GORASP1 GPC5 GPHRA GPNMB GPR151 GPR180 GPR84 GPT GRAMD1A GRAMD1C GREM2 GRIP2 GSAP GSPT2 GSR GSTA3 GSTM2 GTF2H1 GUCY1A1 GYG1 GYG2 GYPC HACD3 HACL2 HAUS3 HBA1 HBB HBD HEATR1 HEBP2 HELZ2 HERC2 HEXIM2 HGF HGSNAT HHIPL1 HIPK1 HIPK2 HIVEP1 HIVEP2 HIVEP3 HLA-DPA1 HLA-DRA HLA-DRB1 HLF HM13 HMBOX1 HMCES HMGA1 HMGN1 HMGN5 HNRNPH3 HNRNPR HP HPGDS HPR HRG HSD17B14 HSPB1 HSPB2 HSPB8 HSPG2 HTATSF1 HTR1B HTR5A HTRA1 HTRA2 HVCN1 ICAM1 ICAM2 ICAM3 ICE1 ICMT IFI30 IFIH1 IFRD1 IFT140 IFT25 IFTAP IGF1 IGF2 IGFBP3 IGH IKBKB IL17D IL17RB IL17RC IL4I1 ILK IMPA1 INKA2 INPP5F IP6K2 IQGAP2 IRAG1 IRAK2 IRAK4 IRF2BPL ISG15 ISYNA1 ITGA1 ITGA2B ITGA3 ITGA5 ITGA6 ITGA7 ITGA8 ITGAL ITGAV ITGB3 ITGB5 ITGB8 ITIH4 ITM2C ITPR2 ITPR3 ITPRID2 JDP2 JMJD6 KANK2 KCNC2 KCNC4 KCNH7 KCNK9 KCTD12 KCTD20 KCTD5 KDELR1 KDM3A KDM4A KIDINS220 KIF26B KIT KITLG KLHL8 KMT5B KPNA3 KPNA4 KPNB1 KRI1 KRT80 KRTCAP2 KSR2 LAGE3 LAIR1 LAMA1 LAMB2 LAPTM4A LARP7 LBP LCN2 LDOC1 LFNG LGALS3 LIMS1 LIMS2 LIN37 LIN9 LPIN1 LPP LRG1 LRP4 LRRC25 LRRC3B LRRC45 LSP1 LTA4H LTAP1 LTF LUC7L LYVE1 LZTR1 MACF1 MACROD1 MACROH2A1 MACROH2A2 MAFG MAN1C1 MAN2A2 MAOA MAOB MAP2K3 MAP2K6 MAP3K20 MAP3K6 MAP3K7 MAPK3 MAPKAP1 MAPT MAST1 MAST2 MAST4 MATN3 MB21D2 MBD1 MBIP MBNL1 MCF2L MCL1 MDFIC MDGA1 MDK MDN1 MED8 MEGF6 MEGF9 MELTF MEN1 METAP1D METRN METTL15 METTL23 MFAP3 MFAP3L MFN1 MGARP MGAT5 MGST2 MICALL2 MID2 MITD1 MLC1 MLLT3 MMP14 MMP24 MMP28 MNS1 MOB1A MOB3A MORC3 MPP3 MRFAP1 MRPL33 MSI1 MSR1 MSRB2 MT2A MTCP1 MTHFD1 MTMR11 MTRR MTTP MUC1 MYD88 MYH7B MYO9A NAF1 NAGK NAP1L2 NAP1L3 NAXE NBEAL2 NBPF10 NCCRP1 NCDN NCSTN NDFIP1 NDP NDRG4 NDST2 NEK6 NEMP1 NEXMIF NHEJ1 NHSL1 NIBAN1 NIBAN2 NLE1 NMD3 NOG NOL7 NOP10 NOP14 NOP56 NOS3 NOTCH3 NPEPPS NPL NPNT NPY NR1D1 NR2C1 NR2E1 NRDC NRG1 NRIP1 NSA2 NT5C1A NTN1 NTN3 NUBP1 NUP37 NUP43 NUS1 NXN NXPH1 NXPH2 NXT1 NYNRIN OCLN ODAD4 ODF2 ODF2L OGN OLFM4 OLFML3 OPRK1 OSTM1 PAFAH1B3 PAFAH2 PAGR1 PAIP2 PALLD PALM3 PAMR1 PANK3 PAPOLG PARK7 PARVA PARVG PASK PATJ PBLD PBXIP1 PCBD1 PCDH15 PCGF1 PCSK1N PCYOX1 PCYT1B PDCD7 PDE4DIP PDE5A PDGFC PDGFD PDGFRB PDLIM4 PDZK1 PEG10 PELI1 PELI2 PELO PENK PEPD PER1 PGAP6 PGM1 PGM2 PGPEP1 PHF21A PHF6 PHKA2 PHKG1 PHLDA1 PI4K2A PIAS3 PIEZO1 PIGM PIGX PIH1D1 PIK3R2 PIP5KL1 PIRT PITHD1 PITPNM1 PKP1 PLA1A PLAUR PLBD1 PLBD2 PLCB4 PLCD1 PLCD3 PLCE1 PLCXD2 PLD5 PLEC PLEK PLEKHH3 PLOD1 PLPP1 PLPP3 PLSCR1 PLSCR4 PLTP PLXNB1 PNPLA6 PNPO POFUT2 POLD2 POLR2I POMZP3 PON1 PON3 POP4 PPBP PPIL2 PPP1R14B PPP2R3A PRAM1 PRDX6 PRKAB2 PRKCA PRKCI PRKD1 PRKD3 PRKG1 PRMT5 PROCR PROS1 PRP4K PRPF18 PRPF38B PRR5 PSD2 PSD4 PSEN1 PSMA3 PSMA4 PSMA7 PSMB1 PSMB2 PSMB4 PSMB6 PSMB8 PSMB9 PSTPIP1 PTCHD1 PTGR1 PTN PTPN21 PTPRB PTRHD1 PTX3 PUDP PXDC1 PYGB PYGL QKI QSOX1 R3HDM1 RAB11B RAB20 RAB29 RAB32 RAB6A RAB6B RALGAPA2 RANBP3L RAPGEF3 RARRES2 RASIP1 RASSF8 RAVER1 RBKS RBM33 RBM4 RBM47 RBM4B RBMS3 RBPMS RCBTB2 RCN3 RDH10 RELB RELL1 REM1 RESF1 RET RETN REXO2 RGCC RGL2 RGPD3 RGPD5 RGS20 RHCE RHPN1 RHPN2 RIGI RIN2 RMDN3 RNF113A RNF128 RNF14 RNF145 RNF149 RNF180 RNF19B RNPEP RNPS1 RPL17 RPN1 RPN2 RPP30 RPRD1B RPS27A RPS6KA2 RPS6KA3 RRAD RRAGA RRAGC RRP1 RRP1B RSPO2 RSPO3 RSU1 RTN2 RUNDC3B RUVBL1 RWDD2A RXRA RXYLT1 RYBP S100A1 S100A10 S100A12 S100A2 S100A3 S100A4 S1PR1 SAA4 SAE1 SAFB2 SALL2 SAMD4A SASH3 SASS6 SAT1 SAT2 SCIN SCPEP1 SCRN1 SCUBE1 SCUBE3 SDC2 SEC11A SEC14L2 SEC22B SEH1L SELENOI SEMA3C SEMA6C SERGEF SERINC1 SERPINA1 SERPINA3 SERPINA5 SERPINA7 SERPIND1 SERPINF2 SERPINH1 SESN1 SF1 SFRP1 SFXN5 SGCZ SH3BGR SH3BGRL SH3BP2 SHE SIGLEC8 SLC12A4 SLC12A7 SLC15A2 SLC19A3 SLC1A3 SLC1A7 SLC22A5 SLC23A2 SLC25A21 SLC25A29 SLC25A48 SLC25A53 SLC27A1 SLC27A6 SLC2A12 SLC35A3 SLC35B3 SLC35D3 SLC35E2B SLC36A4 SLC38A1 SLC38A2 SLC38A3 SLC39A1 SLC39A12 SLC39A14 SLC41A1 SLC43A3 SLC45A4 SLC46A1 SLC4A1 SLC4A11 SLC4A3 SLC5A3 SLC6A1 SLC6A15 SLC7A1 SLC7A2 SLC7A6 SLC9A9 SLC9D1 SLCO4A1 SLFN11 SLIT2 SLIT3 SMAD4 SMARCA1 SMG6 SMO SMOC1 SMPD4 SMYD5 SNAPC2 SNAPC3 SNN SNRPA SNX21 SNX33 SOAT1 SOD2 SOWAHC SOX2 SOX5 SPEN SPINT1 SPON1 SPP1 SPPL2A SPTY2D1 SQOR SQSTM1 SRCAP SREK1 SRF SRI SRR SRXN1 SSC5D ST3GAL1 ST8SIA1 STAB1 STARD10 STARD7 STAT3 STEAP3 STEAP4 STIM2 STK17A STK17B STK33 STX16 STX18 STX6 STX8 SUGCT SVIL SYF2 SYNE2 SYS1 TADA2B TAF7 TAFA4 TAP1 TBL1X TBXA2R TCAF1 TCF25 TCFL5 TCHP TCIRG1 TCTN1 TCTN2 TDRD7 TEDC1 TEF TEP1 TFDP2 TGFB2 TGFBI TGFBR3 THAP12 THBS1 THSD7A THUMPD1 TIFA TIMP1 TINAGL1 TIPE2 TIPE3 TLR2 TLR3 TLR5 TLR7 TMCO4 TMED9 TMEFF2 TMEM115 TMEM120A TMEM127 TMEM147 TMEM175 TMEM178A TMEM47 TMEM50B TMEM62 TMEM67 TMOD2 TMT1A TMT1B TNFAIP2 TNS1 TNS2 TOP3A TOP3B TOR1B TOR4A TP53RK TPP1 TRAF7 TRAPPC2 TREM2 TRIL TRIM13 TRIM14 TRIM22 TRIM26 TRIM38 TRIM41 TRIM47 TRIM5 TRIM8 TRIP10 TRMO TRMT2A TRO TRPM1 TRPM3 TRPM4 TRPM5 TRPS1 TSPAN3 TSPAN4 TSPO TSPYL1 TSR3 TST TTC21B TTC28 TTC33 TTC8 TTI1 TTLL11 TTR TUBE1 TXLNG TXN2 TXNL1 TXNRD1 TYROBP UBA1 UBA5 UBE2A UBE2H UBE2I UBR2 UGDH UIMC1 UNC119B UNC93B1 UPF3B UQCC3 UQCC4 UROD USP24 USP53 UTP15 UTP3 UXS1 VANGL2 VASP VAV2 VCL VCP VEGFA VEGFB VPS16 VPS18 VPS26A VPS41 VSIG4 VSTM2A VWA5A WAC WDR26 WDR45B WDR46 WDR6 WDSUB1 WFS1 WNT3 WNT5A WNT5B WNT6 WRAP53 WTIP XAF1 XPR1 XYLT1 YIPF6 YJU2B YPEL5 ZAP70 ZBTB10 ZBTB33 ZBTB38 ZBTB40 ZC3H11A ZC3H15 ZC3HAV1 ZCCHC10 ZDHHC1 ZFR ZGPAT ZNF207 ZNF384 ZNF428 ZNF48 ZNF525 ZNF638 ZNF706 ZNF711 ZNF721 ZNF830 ZNHIT1 ZRANB1
